Paper: PMC5425336
Gene lists read by software from the paper's tables and supplementary files (Rummagene). Names were converted to human gene symbols, whatever the organism studied; row order is not kept.

Column: mmc2.xlsx-Sheet1-Unnamed_11
Caption: Supplementary material
Genes (1388): SAA1 TRARG1 EGFR PON3 HSPB1 NSFL1C PSMC3 OLA1 CTSD HSPA4 EZR MYH10 ELOB CAMK2D MPZ DDX31 CSE1L GSTO1 CFI SERPINA5 SPR FN1 TXNRD2 YARS1 NDUFB4 HOOK3 DNAJA2 HACD3 SPTAN1 HK1 MCFD2 SUMO2 HSPA2 ATP5F1A SERPINA7 VWF SIRPA UCHL3 HNRNPM PDCD6IP GBE1 SERPINF1 MYOF SF3B4 PSMC2 CHCHD3 FMOD DPP3 EIF3C RPLP0 LDHA HMGN2 CCT8 PSMB7 CFL2 OGDH TUBB FERMT2 SET EEF1D STT3B PKP1 FKBP8 SCARB2 SRI PLG FLOT1 PSME2 GNAI1 SEPTIN9 DLST VPS35 RAB5B ARPC5 LAP3 TUBB2B COPA ANXA6 RPL26 EDF1 SCIN DAD1 RAB10 ATP6V1G1 SCD MCAM TLN1 IGFBP7 FETUB SEPTIN8 STRAP PTPA BDH1 BSG ITIH1 SPON1 EIF4A1 SUCLG1 ATIC CDC37 IGLL1 MRC1 ARL6IP5 OTUB1 RPSA NRAS SRSF7 RCN2 CD163 FKBP1A CAPN1 RPS12 NIBAN2 AP2B1 RPS5 ATOX1 ETFB PC CDC42 ESYT2 BASP1 TIMM44 KRT9 HSPA8 LBP PCBP1 ARCN1 YWHAG DYNC1LI2 ATP6V1A CNRIP1 ACACA FERMT3 ACADL MUSTN1 CD81 NAGA PSMD5 UBA1 PGM3 NAPG UBE2R2 MLEC ATP5MF PICALM C8A ESYT1 MYO1B TLN2 FABP4 CORO1A RPL24 SERPINH1 REEP5 HNRNPL APOD CAST PFN2 RPL7 TGFBI ACTN4 EPB42 ADD3 C9 SNCG SERPIND1 CYC1 EFHD2 CIRBP JUP EEF1B2 FGB AEBP1 BIN1 ST13 RPL5 GSTM3 KRT2 ERP44 PRKCSH ATP5PO LRPPRC RPL13 GUSB HACL1 KCTD12 NES LUM GSTT1 MYH14 KPNB1 DPYD GLOD4 PLEC CAP1 APOA1 HADHB PDIA4 NT5E TBCB NDUFB9 COQ9 LPL TTC1 COL6A3 VARS1 LCN2 FTH1 LASP1 YWHAZ CACNA2D1 GSTM2 GSTP1 PLXDC2 COTL1 PDCD10 CD34 AARSD1 KRT1 EPHX1 DSG1 CAV1 UTRN CCT3 COL4A2 PSMC4 ANXA7 RAB1A SERBP1 ALDH4A1 ACTA2 LGALS3 RARS1 FAU VPS36 CPB2 NPR1 EEPD1 PSMD8 HSPD1 ANXA11 COX5A EHD4 MESD S100A9 MACROH2A1 NDUFS6 HNRNPA3 CORO1B DDX1 ALDH2 RPS2 DDX3Y SERPINB1 LMNB2 SERPINB8 PTP4A2 SMOC1 BLVRA NUCLEOLIN ERAP1 A1BG ISOC1 WDR1 CALR ACTB LAMA4 FSCN1 CPXM1 DES FBLN1 THY1 GNB1 CLIC2 CYBRD1 LIPE IMMT ARPC4 DYSF RNH1 PSMD14 DIAPH1 RPS27 TUFM APPL1 RAB7A ACO2 DYNLL1 PAFAH1B3 PARVA MRC2 LMAN1 CAPZA1 ARPC1B NSF TXNDC12 GLUL APCS RPLP2 FTL MATR3 PRDX5 NUDT2 GMPPB GPX1 ACAT2 RPL27A LTA4H IGFBP6 CTBP1 LGALS9 MPST LRRC47 PSMD2 CD5L IDH3A ESD PSMC6 PKLR DBI F13A1 CKB STAT3 CALML5 FABP5 AKR1A1 DLAT HNRNPA0 FUBP1 MTPN S100A4 AIF1 COL6A1 RAB5C IQGAP1 CD99L2 INF2 CDH13 HP RRBP1 RIDA USP9X GNAI2 GLYAT RPL28 PDCD4 TMED10 UQCRQ SBDS EIF3J HRG GORASP2 ANXA1 PTGR2 FKBP3 NDRG2 CBR4 AKR1B1 ACTN1 RPL30 TPD52 RPS18 RSU1 TXNDC17 DDX17 SCCPDH ALDH1L2 AHNAK APOL1 CLEC3B IVD RPL15 NDUFS1 EPRS1 CA2 CPNE3 TSN UQCRC2 YWHAE SNRPD2 CEACAM1 FBN1 KRT3 C2 BGN CKMT2 NDRG1 CNPY2 CD14 RPL7A ATP5PD NAPA CAV2 SELENBP1 GLG1 GALK2 EMILIN1 CLIC1 AHSG YBX1 BAG3 ASPH ASL COPB1 YWHAH RCN3 VAPA PSMA4 MFAP5 PARK7 ARHGDIB KRT75 ISLR MAP1B ATP5F1B RPS11 PSMD11 PCCB CNDP2 CTSZ AK1 PON2 ANO10 F2 TPM1 NMT1 RBP4 SSR1 MYADM ANXA2 ACAA1 RPS3A ORM1 TPM2 ACAT1 SCAMP3 CAPN2 ADIPOQ ADH5 AUH PPIB KRT17 RPS23 HSPE1 CD9 IARS2 VASP OLFML1 HNRNPA1 ABHD5 PSAP MTCH2 RAC1 VCP HSPG2 NAP1L4 DNAH14 BZW1 PALLD HNRNPC RALB GSTA4 BST2 ARHGAP1 GPX8 RPL10L PCTP PTGFRN TIMP2 PGM2 VKORC1 CUTA NUDT3 PIGR PDLIM7 MPO PNPO RALY QDPR VAT1 ECH1 MCCC1 PRKACA CYP2B6 CFD PTMS GOT2 CAMK2B APEX1 CYRIB PRDX3 ATL3 GC SNTB2 RAB8B EIF3I KYAT3 RTCB PRPH F10 ARF4 NDUFC2 RPL36 PTBP1 TGFB1I1 SERPINA3 GNA11 COL18A1 FKBP9 GLIPR2 STXBP2 KRT10 PAFAH1B1 ARMC10 LAMP1 DAZAP1 PPP1R1B AIFM2 HSD17B10 HNRNPUL2 CD36 C4BPA PGLS FBLN5 SNAPIN FLNB CYB5A APOA4 SH3BGRL DCTN4 SLC16A1 RHOG PGLYRP2 CAPG C8B KRT16 PSMB3 AOC3 ME1 UGP2 DHRS4 PPL PGD ATP2B1 C4A TARS1 LMNA RGN ELOC TREML1 TMPO CLTC CD58 DPYSL3 PRRC1 MAGOHB SUN2 CD209 BCKDHA VPS26A NOMO1 RPL38 CRIP1 VIM ATP5PB MSN FGG DSP ATP5PF ATP5MK HSDL2 PRXL2A MMUT TKT IQGAP2 PEA15 ACADM DCTN1 NECAP2 ELN NQO1 TSC22D1 FKBP10 NIPSNAP3A LRP1 RPS3 DMTN PTMA TNS1 VPS29 GPI MYL6 PABPC1 YWHAQ DARS1 UBB APOC3 PDIA5 SEC13 NUTF2 AP3B1 ACP1 ACSL1 ACLY IDH2 C1QBP ACTR2 VDAC3 MGLL EPB41L2 SHBG NME2 UQCRC1 COX6B1 APOE SEPTIN7 PNP VPS4B RPL9 HNRNPU PRDX6 ALDH3A2 PON1 MRAS UBA2 RAB11B HBB HADH ANXA3 RNASET2 THBS1 RUVBL1 OLFML3 TUBB1 UBQLN1 ECM1 AOX1 TINAGL1 HSPA9 RAB1B MSRA SLC25A4 PCOLCE WARS1 INPP5K CCT5 COPG1 S100A12 PHPT1 UBE2L3 NAXD NUMA1 PDXK KIF5B PLCD1 C1R ERLIN1 ITSN1 HSD17B4 ATP6V1B2 C3 COL3A1 DNPEP M6PR SFXN3 AIFM1 DSTN ANXA5 DDT EIF3K PSMB1 PCCA EIF2S2 SURF4 RRAS RPL22 MYH11 RTN4 AIMP1 BLVRB TXN KRT18 B2M PXN ZFYVE21 CISD1 CMPK1 RALA BLMH PAK2 CD44 AHCYL2 CORO1C UBE2V1 RPL12 IMPA1 SLC25A1 DDB1 SOD1 KANK2 ADD2 RPL14 HSPA1B TCP1 FUNDC2 SERPINA10 CD109 HM13 CP FN3KRP PMP2 SF3A1 IGFBP5 ALDH1A1 EHD2 CNPY4 DYNC1I2 PRAF2 PTER AHSP AFM PGAM1 VCAN MYL9 TAGLN ATP5F1C LXN AMY2B PPP1R7 POSTN SDHA RHOA ANXA8 RPL10A CALD1 PSMD13 PDLIM1 FBLN2 APOH TAX1BP3 EEA1 MCCC2 HMGB1 LGMN NPM1 CSPG4 ALAD PLIN4 ADD1 ASPN U2AF2 SUCLA2 DCTN2 DGAT2 CRYAB MAPK1 VDAC2 CPT1A SQOR ALDH6A1 PSMD12 UGDH PITPNB UGGT1 EIF5 LMCD1 RNASE4 SH3GL1 PSMD6 RPN2 ERP29 PALM2AKAP2 VTN EIF5A RAB2B PSMB2 RPS8 JAGN1 USP5 VDAC1 SPTBN1 ENPP1 MYH9 LAMTOR5 CNN2 DBNL LGALSL FBXO7 SERPINF2 NME1 FKBP4 MARCKSL1 QPRT CFB PHB1 CLIC4 SLC25A11 ESAM PPT1 GCAT PGAM5 ETFA PF4 EBP NDUFS2 HSPA12A MPP1 CAT GCLC PDIA6 NDUFB3 ADAM10 PLIN3 PPP2CA LCP1 TNXB ACSF2 HPRT1 DPYSL2 ARPC3 EIF3G JCHAIN TPSAB1 PI4KA AP1M1 STOM PDLIM5 TPPP3 TMOD1 KRT14 ROCK2 PMM2 SH3GLB2 CIAPIN1 CRP IARS1 SAMM50 TUBB4B PRKAR2A GPD1 GBA1 ECHDC1 H1-2 CAPZA2 PTGR3 FHL1 EPS15L1 TAGLN2 YIF1A COL5A1 H2AZ1 MARCKS ALYREF LAMA5 RCN1 YWHAB TRA2B SERPINC1 ZYX C7 YBX3 RRAS2 RPS19 PGM1 ASRGL1 PRKAR2B DPT TRIM28 CTSL HMOX2 CRK UBE2N PROS1 PSMD3 LSS GNAI3 NDUFA9 PRMT1 DHX9 APRT GSR MDH1 CNOT12 LMNB1 GDA HSP90B1 PSMB4 SULT1A1 CYCS ABI3BP PODN PREP PIP4K2A DDX39B NPEPPS SNX9 COL14A1 MGST3 PPA2 GLO1 PSMA3 GLRX TUBA4A LDHB PACSIN2 SEC23A PRDX4 RETN PSMB5 LEMD2 CSTB OAT TMED2 CYFIP1 RPN1 PRTN3 SYNCRIP SAMD7 GET3 SEPTIN11 GSN AP2A2 RPS17 RPL8 APEH LANCL2 ILK ELAVL1 C1S ALDH7A1 FGA ANPEP ACADSB FAH LAMC1 AIP S100A8 MAL2 HADHA TMEM43 PRELP TAPBP CD99 CNN3 TPI1 STT3A CS SLC25A6 CAVIN3 PPIA LMAN2 CALU ICAM1 SAR1A VAPB SOD2 SPCS3 NHLRC2 RACK1 NDUFB11 HSPB6 KGD4 SNX2 COPB2 LTF PHGDH SH3GLB1 GNB2 CTNND1 RPS16 TPM3 CPN2 C5 ACSM1 CYB5R3 EIF4A2 PA2G4 CTSS C1QB RPS15A NUCB2 S100A11 USP14 PLS3 FUS PSMA6 TNPO2 SLC25A3 SORBS1 XPNPEP1 HDGF P4HB PPP1CC RPS25 GANAB ARF1 DNAJB1 MAOA FABP7 DDAH2 UQCRB CRABP2 PDCD6 TOM1 HDGFL3 MTHFD1 TXNL1 A2M HSP90AB1 HYOU1 APOA2 RER1 H1-0 COL15A1 TST KNG1 SGTA P4HA2 NNT KRT6A PCMT1 SRSF4 UBE2K FCGRT ETFDH DDX6 LRPAP1 ERLIN2 RBMX CAVIN1 NAPRT MGST1 VAMP3 PSMA5 AP2M1 AHCY PSMD1 ABHD14B SNX3 TTLL12 GDI2 SYNJ2BP BCAM FBLIM1 FLNA CAVIN2 TPD52L2 ITGAV PKM FBP1 TUBB6 PYGL ANP32E IDO1 SUB1 AGT OGN FAM47E AMBP SDHB GOT1 NECAP1 ADA EEF1A1 FAM114A1 HNRNPA2B1 UMPS CD151 TMBIM1 ATP2A1 GCLM PRDX1 G6PD S100A16 CREB1 SYNM HARS1 ARF6 SERPINB4 DBN1 NIBAN1 ACTR3 PCBP2 TOMM70 COL1A2 RPS9 BCAP31 LAMB1 PEPD PFKP DHX15 CD59 ITIH5 EIF4G1 SND1 RPS7 EIF4G2 HIBADH EML2 TALDO1 AGPAT2 NDUFV1 ANXA4 CD47 ADRM1 DYNC1H1 HSP90AA1 C8G ENO1 RPL6 AP2S1 TTR PSPH TGM2 PHB2 EIF1 GDI1 LRRC59 ECHS1 GAPDH SPTB PEX19 CYP20A1 PSMC1 HMGB2 RPL11 HNRNPD SRSF1 RPL35 DCN EEF2 PFAS BCAT2 GSTM1 SIRT2 EHD1 MYL12B PSMB6 MDH2 COXFA4 GPX3 SF3A3 SPARC RAB18 PI16 SCP2 ITIH2 EIF3E S100A10 EXOC4 CPT2 ACADVL S100G PFN1 VCL RANBP1 AP1G1 UFC1 GALK1 GYG1 COL6A2 CLU OSMR GLUD1 IPO5 FLOT2 SFPQ ITGA1 C1QA ACO1 HINT1 CCAR1 HDHD2 HBQ1 ARHGDIA CSRP1 CAND1 RTN3 PPA1 CHPT1 RAN GLS DNM2 TATDN1 ARPC2 PSME1 ALDOA SPTA1 ACAA2 STMN1 PDHB DDOST CCT2 PARVB EIF3H PGK1 SLC16A7 NID1 STAT4 AACS HSPA5 RANBP3 C6 CCT4 ECI1 TECR MIF XPO1 GATD3 SLC25A24 KRT5 COL2A1 ATP1A1 PDAP1 F13B NDUFS8 F9 DHRS7 RPL3 SERPINA1 DCXR CLPTM1 PARP1 NID2 EIF3L EPB41 CNN1 DECR1 IST1 S100A14 SUCLG2 PSMD7 GFPT1 MYDGF STIP1 ALDH9A1 HNRNPH1 NDUFS3 CFL1 MAP4 S100B TMED7 SORD BPNT1 PEBP1 KHSRP ACSS2 NECTIN2 OSTF1 NANS RPL18 OXCT1 CBR3 CACYBP PSMD9 MIX23 SH3BGRL3 EIF2S1 AKR1C3 PGRMC2 SNX6 PGLYRP1 TF ITIH4 PSMA7 SNX5 CRYZ AK3 CFH CAPZB DLD CYB5B ANKFY1 EWSR1 GNAS THRSP APMAP RNF123 STX7 SLC25A12 ITGA6 TPT1 WFS1 SCN2A SRP68 ADK FAM120A NUDT9 SLC29A1 NARS1 ITGB1 ANK1 COPS4 COPS3 PRPS1 ACADS LPP PLVAP SEC31A FH PDXP CKAP4 PLPBP PSMA1 COL1A1 MVP TXNDC5 PSMC5 LMF2 H1-10 PDIA3 COL12A1 LRG1 PRDX2 USP15 PYCR3 AKAP12 SEC22B RPS13 GLRX3 ATP5ME MAP2K1 MYO1C ATP2A2 CTNNA1 APOB MECP2 EEF1G CCT6A LAMA3 ABLIM1 NUDT5 GPAM LGALS1 COX7C CAPNS1 GSS PGM5 TMX4 PPP2R1A SCRN1 HNRNPUL1 CHP1 FDFT1 ALB NDUFA10 RPL31 IDH1 SUN1 RAB27B HNRNPK EIF4H VNN1 RAB3B CYGB SRPX HPX GSTM4 XDH MMP2 NDUFV3 PLIN1 RHAG CCT7 PCK2 CARHSP1 EFEMP1 LAMB2 LGALS3BP SFRP4 TOLLIP RAB6A RAP1B TBCA SSR4 RPL27 CD74 CRIP2 PSMD10 PPP1R2 RPL4 ACSS3 SRPRB FASN PFKL ZFAND2B PFDN2 SNX12
